Source: Rummagene, which extracts columns of genes from supplementary tables. Genes are given as human symbols even where the study used another organism, and not in the table's order.

Genes (7): NRAS, KRAS, ERBB2, DPYD, MGMT, BRAF, UGT1A1
Column: nihms-1595780.nxml--Biomarker
Caption: current pharmacogenomic biomarkers validated in clinical practice and future perspectives of pharmacogenomics in CRC [**Tables 1**]  Summary of main presented biomarkersKRASNRASBRAFMSIDPYDUGT1A1HER2PI3KCIMPMGMT

Paper: PMC8442855
